Paper: PMC6262299
Gene lists read by software from the paper's tables and supplementary files (Rummagene). Names were converted to human gene symbols, whatever the organism studied; row order is not kept.

Column: fnins-12-00834.nxml--Factor
Caption: neurotrophic factor (CNTF), protect RGCs in various models of ON injuries (Johnson et al., 20**1**)  Expression of neurotrophins and their receptors in different RGC degeneration models and human glaucoma (↑ upregulation; ↓ downregulation)BDNFNGFCNTFGDNFNT4/5NT-3
Genes (5): BDNF, CNTF, GDNF, NGF, NTF3
